Source: Rummagene, which extracts columns of genes from supplementary tables. Genes are given as human symbols even where the study used another organism, and not in the table's order.

Genes (5): AURKAIP1, PIK3CA, PPP2R1A, SLC71A2, SMARCA4
Column: jitc-2022-006264.nxml--TCR_reactivity
Caption: in the pre-REP sort in that it was not observed within the plate-sorted clonotypes (**table 2**)  Frequency of known-reactive TCR clones in pre-REP and post-REP CD8+TILTP populations. Pre-REP frequencies taken from transcriptomic analysis of bulk TIL (n.d., not detected, <0.001%). Post-REP TIL n/a for sample 4382PPP2R1AHIATL1Total known-reactivePDX tumorTMG6AURKAIP1PIK3CASMARCA4

Paper: PMC10255266
